Gene lists read by software from the paper's tables and supplementary files (Rummagene). Names were converted to human gene symbols, whatever the organism studied; row order is not kept.

Genes (7): CD33 CD38 CD47 CD70 CLEC12A FLT3 IL3RA
Column: 12672_2025_Article_1797.nxml-Table_1-Target_antigen

Paper: PMC11769894
